Source: Rummagene, which extracts columns of genes from supplementary tables. Genes are given as human symbols even where the study used another organism, and not in the table's order.

Genes (20): BMPR1A, CDH1, CDH17, CLDN12, CLDN15, CLDN3, CTNNB1, GFI1, GLI1, GLIS3, HHIP, IHH, ILK, ITGB1BP1, ITGB6, KLF4, NLE1, OCLN, PCNA, TJP1
Column: pone.0166564.s003.docx-0-Symbol
Caption: concentration of 0.9 μM were used to obtain amplicons of 50–150 bp in length (**S3 Table**)  Forward and reverse primers for real-time PCR of gilthead sea bream genes used in T1 and T2 trials.(DOCX)  Click here for additional data file

Genes (21): ACKR4, C1QTNF3, CCL21, CCR3, CCR9, CD209, CD276, CD48, CXCL9, HADH, IL10, IL10RA, IL34, KRT8, NOD1, NRF1, TLR1, TLR2, TLR5, TLR9, VIM
Column: pone.0166564.s003.docx-2-Symbol

Genes (31): ACKR4, ALPI, BMPR1A, CALR, CCR3, CDH1, CDH17, CLEC10A, CTNNB1, DSP, FABP2, FABP6, GLI1, HHIP, IL10, IL10RA, IL12B, IL6, IL6ST, ILK, KLF4, KRT8, LGALS1, LGALS8, MRC1, MUC13, MUC2, OCLN, PCNA, PRDX1, TLR1
Column: pone.0166564.s005.docx-0-Gene
Caption: At the PI of T2 fish, the data on gene expression are shown in **S5 Table**  Gene expression profile of the posterior intestine of gilthead sea bream in trial 2 (T2).Functional gene categories: 1 = cell differentiation and proliferation; 2 = intestinal architecture and permeability; 3 = enterocyte mass and epithelial damage; 4 = interleukins and cytokines; 5 = pattern recognition receptors; 6 = mitochondria function and biogenesis. The experimental diets had different fish meal (FM) and fish oil (FO) contents or supplementation with sodium butyrate (BP-70 ®Norel): T2-D1 (FM 25% -FO 15%), T2-D2 (FM 5%—FO 6%), T1-D3 (FM 5%—FO 2.5%) and T1-D4 (FM 5% -FO 2.5%—BP-70 0.4%). β-actin was used as a housekeeping gene and all values were referred to the expression level of ILK in fish (n = 8) fed the T2-D1 diet. Different superscript letters in the same row indicate significant differences (P < 0.05; Student-Newman-Keuls).(DOCX)  Click here for additional data file

Genes (29): ACKR4, ALPI, BMPR1A, CALR, CCR3, CDH1, CDH17, CLEC10A, CTNNB1, CXADR, FABP2, GLI1, HHIP, IL10, IL10RA, IL12B, IL6, IL6ST, ILK, KLF4, LGALS1, LGALS8, MRC1, MUC13, MUC2, OCLN, PCNA, PRDX1, TLR1
Column: pone.0166564.s004.docx-0-Gene
Caption: For AI, data on relative expression for this sub-set of genes is shown in **S4 Table**  Gene expression profile of the anterior intestine of gilthead sea bream in trial 2 (T2).Functional gene categories: 1 = cell differentiation and proliferation; 2 = intestinal architecture and permeability; 3 = enterocyte mass and epithelial damage; 4 = interleukins and cytokines; 5 = pattern recognition receptors; 6 = mitochondria function and biogenesis. The experimental diets had different fish meal (FM) and fish oil (FO) contents or supplementation with sodium butyrate (BP-70 ®Norel): T2-D1 (FM 25% -FO 15%), T2-D2 (FM 5%—FO 6%), T1-D3 (FM 5%—FO 2.5%) and T1-D4 (FM 5% -FO 2.5%—BP-70 0.4%). β-actin was used as a housekeeping gene and all values were referred to the expression level of ILK in fish (n = 8) fed the T2-D1 diet. Different superscript letters in the same row indicate significant differences (P < 0.05; Student-Newman-Keuls).(DOCX)  Click here for additional data file

Paper: PMC5127657
